Paper: PMC12220722
Source: Rummagene, which extracts columns of genes from supplementary tables. Genes are given as human symbols even where the study used another organism, and not in the table's order.

Column: NRR-21-677_Suppl1.pdf-0-Gene
Genes (33): ARL17B, CABP1, CALN1, CCND3, CLIP2, EDIL3, EFNA5, ELAVL3, FKBP5, GRIP1, HS3ST2, HSPA12A, MT-ATP6, MT-ATP8, MT-CO1, MT-CO2, MT-CO3, MT-CYB, MT-ND1, MT-ND2, MT-ND3, MT-ND4, MT-ND4L, MT-ND5, MYT1L, PLCG2, RBMS3, RORA, RPS15, SLCO3A1, SNTG1, SYN3, TSHZ2

Column: NRR-21-677_Suppl1.pdf-1-RPH3A
Genes (36): BEX1, CALM2, CCK, CCPG1, CES4A, CIRBP, CKB, CRLF3, ENC1, GOLGA8B, LUC7L2, NDUFB8, NRN1, PDE4B, PDE5A, RAB11A, RPL10, RPL14, RPL34, RPL41, RPL6, RPL7A, RPS14, RPS3A, RPS4X, RPS7, RTN4, SAT2, SPRED1, STMN1, TARBP1, TTC9B, TUBA1A, TUBA1B, TUBB2A, UBE3A

Column: NRR-21-677_Suppl1.pdf-5-MT-ND3
Genes (14): ARL17B, MT-ATP6, MT-CO1, MT-CO2, MT-CO3, MT-CYB, MT-ND1, MT-ND2, MT-ND4, MT-ND5, PDE10A, PDE5A, PLCG2, RAB11A

Column: NRR-21-677_Suppl1.pdf-6-Male_AD_vs_Male_CT
Genes (32): CABP1, CALN1, CCND3, CIRBP, CLIP2, EDIL3, EFNA5, ELAVL3, FKBP5, GOLGA8B, GRIP1, HS3ST2, HSPA12A, LUC7L2, MT-ATP8, MT-ND4L, MYT1L, NRN1, PDE4B, RBMS3, RORA, RPH3A, RPS14, RPS15, RPS3A, SLCO3A1, SNTG1, SYN3, TSHZ2, TTC9B, TUBB2A, UBE3A

Column: NRR-21-677_Suppl1.pdf-7-CCPG1
Genes (31): BEX1, BEX3, CALM2, CCK, CES4A, CKB, CRLF3, ENC1, FTH1, NDUFB8, RPL10, RPL14, RPL26, RPL32, RPL34, RPL41, RPL6, RPL7A, RPS27A, RPS4X, RPS7, RTN4, SAT2, SELENOW, SPRED1, STMN1, TARBP1, TMSB10, TUBA1A, TUBA1B, WSB1

Column: NRR-21-677_Suppl1.pdf-8-Gene
Genes (40): APOLD1, ARL17B, B2M, BCL2, CALN1, CDKL1, ESRRG, FKBP5, GRIA4, GRID2, HSPA1A, ITPR2, KCNIP4, KCNMB4, LDLRAD3, LRP4, LRRC1, MDGA2, MT-ATP6, MT-CO1, MT-CO2, MT-CO3, MT-CYB, MT-ND1, MT-ND2, MT-ND3, MT-ND4, MT-ND5, MT3, NTRK2, PLCG2, PLD5, PRKX, PTGES3, PTPRM, QDPR, SEM1, ZBTB16, ZFPM2, ZNF652

Column: NRR-21-677_Suppl1.pdf-9-MAN2A1
Genes (37): ADARB2, ADGRL3, AGMO, ANLN, ASPA, BBS9, CDH20, CIRBP, CNDP1, CPQ, FAM13C, FIGN, GPC5, HELLS, HSP90AA1, HSPA1B, IGF1R, IKZF2, KAZN, KIF19, LUC7L2, MAPT, MARCKSL1, MT-ATP8, MT-ND4L, NCAM2, POLR2F, RNASE1, ROR1, SELENOP, SEMA4D, SGCZ, SGK1, ST6GALNAC3, TMEFF2, UNC79, ZDHHC20

Column: NRR-21-677_Suppl1.pdf-10-FNBP1
Genes (21): ASTN2, CARNS1, FMN1, GLDN, LDB3, LPAR1, NAALADL2, NRXN3, PDE1A, PDE8A, PPP2R2B, PSD3, PTGDS, SH3GL3, SIK3, SLC4A8, STMN4, SVEP1, TESK2, TP53TG5, ZFYVE16

Column: NRR-21-677_Suppl1.pdf-11-Gene
Genes (42): ADAMTS18, ADAMTSL3, ANLN, BCL6, CDKL1, CFTR, CORO2B, CPQ, DCC, EFHD1, ERBIN, EYS, FANCC, FKBP5, FTL, HP1BP3, HSP90AA1, IGF1R, IRAK2, MAN2A1, MT-ATP6, MT-CO2, MT-CO3, MT-CYB, MT-ND1, MT-ND2, MT-ND3, MT-ND4, NAALADL2, NAV2, NFIB, PTPN13, PTPRM, PTPRN2, QDPR, SH3RF1, SLC22A23, SLC38A2, SLC39A11, SORCS2, SPATA22, TXNIP

Column: NRR-21-677_Suppl1.pdf-13-MT-ND3
Genes (24): ANLN, CDKL1, CPQ, FKBP5, FMN1, GRID2, HSP90AA1, IGF1R, MAN2A1, MT-ATP6, MT-CO2, MT-CO3, MT-CYB, MT-ND1, MT-ND2, MT-ND4, NAALADL2, NRXN3, PTGDS, PTPRM, QDPR, RNASE1, STMN4, ZFYVE16

Column: NRR-21-677_Suppl1.pdf-14-Male
Genes (39): ADARB2, AGMO, APOLD1, ARL17B, B2M, BCL2, CALN1, CDH20, ESRRG, GRIA4, HSPA1A, ITPR2, KAZN, KCNIP4, KCNMB4, KIF19, LDLRAD3, LRP4, LRRC1, MAPT, MDGA2, MT-ATP8, MT-CO1, MT-ND5, MT3, NCAM2, NTRK2, PLCG2, PLD5, PRKX, PTGES3, SELENOP, SEM1, SGCZ, SGK1, ZBTB16, ZDHHC20, ZFPM2, ZNF652

Column: NRR-21-677_Suppl1.pdf-14-Female
Genes (31): ADAMTS18, ADAMTSL3, BCL2L14, BCL6, CFTR, CORO2B, DCC, EFHD1, EMC10, ENO4, ERBIN, EYS, FANCC, FTL, GRIA2, HEPN1, HP1BP3, IRAK2, NAV2, NFIB, PDE5A, PTPN13, PTPRN2, SH3RF1, SLC22A23, SLC38A2, SLC39A11, SLC7A14, SORCS2, SPATA22, TXNIP

Column: NRR-21-677_Suppl1.pdf-15-BBS9
Genes (35): ADGRL3, ASPA, ASTN2, CARNS1, CIRBP, CNDP1, FAM13C, FIGN, FNBP1, GLDN, GPC5, HELLS, HSPA1B, IKZF2, LDB3, LPAR1, LUC7L2, MARCKSL1, MT-ND4L, PDE1A, PDE8A, POLR2F, PPP2R2B, PSD3, ROR1, SEMA4D, SH3GL3, SIK3, SLC4A8, ST6GALNAC3, SVEP1, TESK2, TMEFF2, TP53TG5, UNC79

Column: NRR-21-677_Suppl1.pdf-16-Gene
Genes (35): ADAM12, ARL17B, CCND3, CDH23, DLGAP1, DNM3, FKBP5, FRMPD4, HIF3A, IRS2, MRAS, MT-ATP6, MT-CO1, MT-CO2, MT-CO3, MT-CYB, MT-ND1, MT-ND2, MT-ND3, MT-ND4, MT-ND5, NAMPT, NKAIN2, PDE4DIP, PFKP, PLCE1, PLCG2, PTPRJ, RANBP3L, RGS6, RIMS1, SAMD4A, SLC39A11, SLC5A3, ZBTB16

Column: NRR-21-677_Suppl1.pdf-17-CSRP1
Genes (39): ADAMTS9, ADAMTSL3, CD38, CDKL1, CHST11, CNTNAP3B, COL27A1, DCLK2, DGKG, EEF2K, ELL2, FLRT2, FTL, GABRA2, GOLGA8B, GPC6, GRK3, GSN, H3-3B, HEPN1, ITPKB, LCNL1, LPP, LRMDA, LRRC3B, LRRC7, MGAT4C, MOXD1, MRPS6, MT-ND4L, MT2A, NKAIN3, NRP1, PDE3A, PTPRE, RERG, SLC1A3, SLC7A2, SLCO1C1

Column: NRR-21-677_Suppl1.pdf-18-C5orf17
Genes (10): ALDH1A1, APOE, CALN1, CIRBP, DPP10, ETNPPL, F3, FTH1, ID2, TNC

Column: NRR-21-677_Suppl1.pdf-19-Gene
Genes (27): APBA2, CDH23, CHI3L1, CLIP2, DAB1, MRPS6, MT-ATP6, MT-CO1, MT-CO2, MT-CO3, MT-CYB, MT-ND1, MT-ND2, MT-ND3, MT-ND4, NPAS2, PDZRN4, PFKP, PLPP1, RASSF8, RIMS1, SAMD4A, SLC39A11, SLC5A3, SSBP2, ZFP36L1, ZNF804B

Column: NRR-21-677_Suppl1.pdf-20-RANBP3L
Genes (32): ABHD2, ARHGEF10L, ARL17B, CACNA1D, COL21A1, COL27A1, EFEMP1, ETNPPL, FAM135B, FTL, GSN, HIBCH, HSPA1A, HSPA4L, HSPB1, MAML2, NAV2, NFIC, PADI2, PNPLA6, PTGES3, RAB11A, S100B, SASH1, SESN1, SLC14A1, SLC25A29, SLC38A2, SRPX2, STXBP6, SYNE1, TMEM184B

Column: NRR-21-677_Suppl1.pdf-21-HEPN1
Genes (13): APOE, ATP2C1, CRYAB, CST3, DLC1, FTH1, HMGB1, HSP90AA1, HSPH1, MT2A, MT3, P2RY14, SLC35D4

Column: NRR-21-677_Suppl1.pdf-22-MT-ND3
Genes (15): ARL17B, CDH23, MT-ATP6, MT-CO1, MT-CO2, MT-CO3, MT-CYB, MT-ND1, MT-ND2, MT-ND4, PFKP, RANBP3L, RIMS1, SAMD4A, SLC39A11

Column: NRR-21-677_Suppl1.pdf-23-KCNMB2-AS1
Genes (10): APOE, COL27A1, ETNPPL, FTH1, FTL, GSN, HEPN1, MRPS6, MT2A, SLC5A3

Column: NRR-21-677_Suppl1.pdf-24-Male
Genes (26): ADAM12, CCND3, CDKL1, CSRP1, DLGAP1, DNM3, EEF2K, FKBP5, FRMPD4, HIF3A, IRS2, LRMDA, MRAS, MT-ND4L, MT-ND5, NAMPT, NKAIN2, PDE3A, PDE4DIP, PLCE1, PLCG2, PTPRE, PTPRJ, RGS6, SLC7A2, ZBTB16

Column: NRR-21-677_Suppl1.pdf-24-Female
Genes (28): ABHD2, APBA2, ARHGEF10L, CACNA1D, CHI3L1, CLIP2, COL21A1, DAB1, FAM135B, MAML2, NAV2, NFIC, NPAS2, PADI2, PDZRN4, PLPP1, PNPLA6, RASSF8, SASH1, SESN1, SLC25A29, SLC38A2, SSBP2, STXBP6, SYNE1, TMEM184B, ZFP36L1, ZNF804B

Column: NRR-21-677_Suppl1.pdf-25-CHST11
Genes (32): ADAMTS9, ADAMTSL3, ALDH1A1, CALN1, CD38, CIRBP, CNTNAP3B, DCLK2, DGKG, DPP10, ELL2, F3, FLRT2, GABRA2, GOLGA8B, GPC6, GRK3, H3-3B, ID2, ITPKB, LCNL1, LPP, LRRC3B, LRRC7, MGAT4C, MOXD1, NKAIN3, NRP1, RERG, SLC1A3, SLCO1C1, TNC

Column: NRR-21-677_Suppl1.pdf-26-Gene
Genes (5): MT-ATP6, MT-CO2, MT-CO3, MT-ND3, MT-ND4

Column: NRR-21-677_Suppl1.pdf-27-DPYD
Genes (42): ACSL1, ARID5B, CBLB, CD163, CEMIP2, CPA6, CPM, CTSD, ELL2, FKBP5, FLT1, FMN1, FYN, GBE1, GNA13, HIF1A, HSP90AA1, HSPH1, IQGAP2, MITF, MT-ATP8, MT-CO1, MT-CYB, MT-ND1, MT-ND2, MT-ND4L, MT-ND5, MYO1E, NAMPT, NHSL1, P4HA1, PLIN2, PPARG, PRKCE, PRKCH, PTPRG, RGS1, RNF144B, SPP1, STARD13, TPRG1, ZBTB16

Column: NRR-21-677_Suppl1.pdf-28-TOX
Genes (43): ABCA1, ALCAM, ALOX15B, APOC1, ARL17B, BNIP3L, CACNA1A, CAMK4, CCND3, CD247, CD44, CEBPD, CHST15, CLEC2B, CXCR4, CYTIP, DDIT4, DOCK5, FAM13A, FNDC3B, FOXP1, GALNTL6, GPNMB, HLA-A, HSPB1, INPP4B, KLHL6, MGAM, MGAT1, MSR1, PAM, PDE3B, PGK1, PTK2B, RBPJ, RORA, SDCBP, SERPINE1, SH3PXD2B, SLC25A37, SYTL3, TXNIP, UBXN2B

Column: NRR-21-677_Suppl1.pdf-29-APOE
Genes (42): AGFG1, APBA1, ARHGAP17, C12orf75, CADM1, CD163L1, CLEC5A, CSF1R, DLEU7, DNAJB1, FAM107B, FCHSD2, FMNL3, FNDC3A, GK, GLDN, HSPD1, IL15, INPP5D, IPCEF1, IQCJ-SCHIP1, LPAR6, LRRK2, MAN1A1, MARCHF3, MCF2L2, MED12L, MEF2A, MGAT4A, PARVB, PDE8A, PRKAG2, QKI, RESF1, RGS10, RNF150, SPIN1, SPRED1, SRGAP2, TANC2, TBC1D4, TGFBR1

Column: NRR-21-677_Suppl1.pdf-30-ARHGAP12
Genes (39): ADAP2, APBB1IP, ATP8B4, AZIN2, B3GNT5, BLNK, CECR2, CYFIP1, EMID1, EPB41L2, FOXP2, HTRA1, IGF1, ITGA9, KCNIP1, LPAR1, LRMDA, LRRK1, MAP4K4, MEF2C, MKNK1, NAALADL2, NLGN4Y, NXN, OTULINL, P2RY13, P3H2, PARD3B, PER3, PLD1, PPP6R2, PRDM11, PTPN14, RTTN, SETBP1, SFMBT2, SMIM35, SORL1, ZNRF2

Column: NRR-21-677_Suppl1.pdf-31-FRMD4A
Genes (26): A2M, ABCC4, BIN1, C3, CACNB4, CH25H, CX3CR1, GRID2, ITPR2, KBTBD12, KCNQ3, MICOS10, NAV2, NAV3, NCKAP5, P2RY12, PALD1, PLCXD3, PRKCA, RASGEF1C, ST6GAL1, ST6GALNAC3, SYNDIG1, TLN2, TMEM163, ZFP36L1

Column: NRR-21-677_Suppl1.pdf-32-Gene
Genes (6): MT-ATP6, MT-CO2, MT-CYB, MT-ND3, MT-ND4, PTPRG

Column: NRR-21-677_Suppl1.pdf-33-MT-ND1
Genes (28): ANKUB1, CD163L1, CEBPD, CHI3L1, CTSD, DPYD, ELL2, FAM177B, FCGR3A, HSPA1A, HSPH1, IQGAP2, MCF2L2, MT-ATP8, MT-CO1, MT-CO3, MT-ND2, MT-ND4L, MT-ND5, NHSL1, OPRM1, RAB11A, RBMS3, SAT1, SHOC1, SLC11A1, SLC2A3, TMEM163

Column: NRR-21-677_Suppl1.pdf-35-MT-ND3
Genes (23): CD163L1, CEBPD, CTSD, DLEU7, DPYD, ELL2, HSPH1, IQGAP2, MCF2L2, MT-ATP6, MT-ATP8, MT-CO1, MT-CO2, MT-CO3, MT-CYB, MT-ND1, MT-ND2, MT-ND4, MT-ND4L, MT-ND5, NHSL1, PTPRG, TMEM163

Column: NRR-21-677_Suppl1.pdf-36-Male
Genes (5): ACSL1, HSP90AA1, NAMPT, SPP1, TPRG1

Column: NRR-21-677_Suppl1.pdf-37-HIF1A-AS3
Genes (44): ARID5B, BNIP3L, CACNA1A, CAMK4, CBLB, CD163, CEMIP2, CHST15, CPA6, CPM, CXCR4, DDIT4, DOCK5, FAM13A, FKBP5, FLT1, FMN1, FNDC3B, FOXP1, FYN, GBE1, GNA13, GPNMB, HIF1A, HSPB1, KLHL6, MGAM, MITF, MYO1E, P4HA1, PGK1, PLIN2, PPARG, PRKCE, PRKCH, PTK2B, RGS1, RNF144B, STARD13, SYTL3, TOX, TXNIP, UBXN2B, ZBTB16

Column: NRR-21-677_Suppl1.pdf-38-ALCAM
Genes (43): ABCA1, AGFG1, ALOX15B, APOC1, APOE, ARL17B, CADM1, CCND3, CD247, CD44, CLEC2B, CLEC5A, CYTIP, DNAJB1, FAM107B, FNDC3A, GALNTL6, GK, GLDN, HLA-A, HSPD1, IL15, INPP4B, IQCJ-SCHIP1, LRRK2, MAN1A1, MARCHF3, MGAT1, MSR1, PAM, PARVB, PDE3B, PDE8A, PRKAG2, RBPJ, RESF1, RNF150, RORA, SDCBP, SERPINE1, SH3PXD2B, SLC25A37, TANC2

Column: NRR-21-677_Suppl1.pdf-39-SRGAP2
Genes (41): ADAP2, APBA1, ARHGAP12, ARHGAP17, C12orf75, CECR2, CSF1R, EMID1, EPB41L2, FCHSD2, FMNL3, FOXP2, HTRA1, IGF1, INPP5D, IPCEF1, KCNIP1, LPAR1, LPAR6, LRMDA, LRRK1, MED12L, MEF2A, MGAT4A, NLGN4Y, NXN, OTULINL, PARD3B, PER3, PLD1, PPP6R2, PTPN14, QKI, RGS10, SETBP1, SORL1, SPIN1, SPRED1, TBC1D4, TGFBR1, ZNRF2

Column: NRR-21-677_Suppl1.pdf-40-AZIN2
Genes (35): A2M, ABCC4, APBB1IP, ATP8B4, B3GNT5, BIN1, BLNK, C3, CACNB4, CH25H, CYFIP1, FRMD4A, ITGA9, ITPR2, KBTBD12, KCNQ3, MAP4K4, MEF2C, MICOS10, MKNK1, NAALADL2, NCKAP5, P2RY13, P3H2, PALD1, PLCXD3, PRDM11, RTTN, SFMBT2, SMIM35, ST6GAL1, ST6GALNAC3, SYNDIG1, TLN2, ZFP36L1

Column: NRR-21-677_Suppl1.pdf-41-GRID2
Genes (6): CX3CR1, NAV2, NAV3, P2RY12, PRKCA, RASGEF1C
